Paper: PMC12330941
Gene lists read by software from the paper's tables and supplementary files (Rummagene). Names were converted to human gene symbols, whatever the organism studied; row order is not kept.

Column: MOL2-19-2330-s017.xls-edger_result_selected-ENSEMBL; MOL2-19-2330-s017.xls-edger_result_selected-SYMBOL; MOL2-19-2330-s003.xls-edger_result_selected-ENSEMBL; MOL2-19-2330-s003.xls-edger_result_selected-SYMBOL; MOL2-19-2330-s027.xls-edger_result_selected-ENSEMBL; and 1 more
Genes (177): CD44, LAMA2, ECM2, FSTL3, LOXL1, ID2, ACTA2, TIMP3, COL16A1, LAMC1, SERPINE1, TGFB1, ABI3BP, COL6A3, FBLN2, MYLK, DST, COL7A1, PRRX1, TNFRSF12A, CALU, SDC1, PLOD2, ITGA5, DAB2, TNFAIP3, LUM, CAPG, SGCB, LRRC15, HTRA1, TPM1, SERPINE2, NNMT, WIPF1, COL1A2, TGFBR3, GEM, PVR, SLC6A8, FGF2, ITGA2, PLAUR, LRP1, CTHRC1, GREM1, PLOD3, GJA1, MGP, THBS2, MFAP5, COL5A3, VEGFA, COL12A1, FBLN5, VCAN, TAGLN, NTM, TGM2, ECM1, THY1, ITGAV, MEST, FSTL1, GADD45A, IL32, LOXL2, VEGFC, FAP, CCN2, FMOD, JUN, PMEPA1, MXRA5, INHBA, LGALS1, COL8A2, COL11A1, PDGFRB, BGN, SPP1, VCAM1, COL3A1, SERPINH1, TNC, DCN, GAS1, PDLIM4, CADM1, GPX7, LAMA3, FN1, COMP, SDC4, MATN3, COL1A1, PPIB, FBN2, NT5E, GADD45B, IGFBP3, ITGB3, ELN, TGFBI, FUCA1, RGS4, FERMT2, ADAM12, PMP22, SPARC, COL6A2, TIMP1, CXCL12, LAMC2, VIM, BMP1, SPOCK1, SFRP4, PCOLCE, TPM2, PFN2, ENO2, MMP14, IGFBP4, PLOD1, CALD1, ITGB1, MCM7, NOTCH2, LOX, COL4A2, WNT5A, CDH6, FBLN1, CD59, SNTB1, IGFBP2, COLGALT1, NID2, CAP2, SLIT2, SNAI2, FLNA, FBN1, CDH11, THBS1, QSOX1, COL5A1, CCN1, P3H1, RHOB, LAMA1, MMP2, COL5A2, FZD8, TPM4, SAT1, GLIPR1, IL15, COL4A1, BASP1, OXTR, ITGB5, EFEMP2, SLIT3, DPYSL3, MATN2, SFRP1, FAS, COPA, SGCD, EMP3, EDIL3, GPC1, MYL9, POSTN, ANPEP

Column: MOL2-19-2330-s016.xls-edger_result_selected-ENSEMBL; MOL2-19-2330-s016.xls-edger_result_selected-SYMBOL; MOL2-19-2330-s014.xls-edger_result_selected-ENSEMBL; MOL2-19-2330-s014.xls-edger_result_selected-SYMBOL; MOL2-19-2330-s005.xls-edger_result_selected-ENSEMBL; and 1 more
Genes (142): TNFSF10, MYC, NAMPT, CMKLR1, RGS1, LPAR1, SPHK1, RAF1, HPN, SCN1B, IRAK2, BTG2, PLAUR, CHST2, BEST1, PVR, BST2, KCNJ2, FZD5, IFNGR2, LYN, ABI1, ITGA5, SRI, TPBG, C3AR1, KLF6, OSMR, CXCL10, CD14, ACVR2A, TNFSF15, LIF, CLEC5A, SLC7A1, NFKBIA, IL18, GCH1, IL1R1, IL15, GNAI3, P2RY2, SEMA4D, SLC31A1, RELA, CSF1, PDPN, TIMP1, OLR1, HAS2, NOD2, ABCA1, ACVR1B, HIF1A, GNA15, SELL, ADRM1, CDKN1A, TAPBP, INHBA, CD40, NFKB1, PCDH7, EDN1, LCK, IL7R, P2RX4, NMI, IFITM1, PIK3R5, TNFRSF1B, F3, SLC7A2, IL4R, TNFRSF9, CCL2, KIF1B, KCNA3, SELENOS, SLAMF1, SLC11A2, ATP2C1, C5AR1, ATP2A2, ICOSLG, CD82, PTGER4, ITGB3, CD48, MET, AXL, RGS16, IRF7, CYBB, RIPK2, IRF1, RASGRP1, CX3CL1, IFNAR1, AHR, PDE4B, EIF2AK2, CD55, GPR132, TLR2, IL18R1, MXD1, PTPRE, CALCRL, APLNR, CXCL9, SGMS2, P2RX7, SCARF1, RNF144B, HRH1, MSR1, ITGB8, SLC1A2, ATP2B1, EMP3, TLR3, IL15RA, STAB1, RHOG, LDLR, CCL5, CSF3R, MMP14, TLR1, SLC31A2, PSEN1, ICAM1, SERPINE1, LCP2, IL10RA, IL2RB, PTAFR, DCBLD2, NLRP3, GABBR1, LY6E
